Paper: PMC2695003
Source: Rummagene, which extracts columns of genes from supplementary tables. Genes are given as human symbols even where the study used another organism, and not in the table's order.

Column: pgen.1000538.s007.xls-table_S4-Genes_at_400-600_bp
Caption: bp from the breakpoints, and found no differences when gibbon was compared to macaque (**Table S4**)  Estimates of dN/dS for genes located within specified distances from the breakpoint tested in the study. Estimates of dN/dS for each gene found within 400–600 kb from the BP where human, gibbon and macaque sequences were available (left-most table). Estimates of dN/dS for each gene found within 0.9–1.1 Mb from the BP where human, gibbon, and macaque sequences were available (center table). The small table on the right side summarizes the average dN/dS values at various distances from the BP tested in the study. Distances were determined by calculating the minimum distance from either the start or end of the gene to the BP.(0.03 MB XLS)  Click here for additional data file
Genes (38): KCNH6 BMERB1 AKAP6 CAD EMX1 MARF1 CUX1 NOCT IMP4 P4HB CPLX2 ACE AFF3 CYB561 XPO6 ARHGDIA IFT122 PTPN18 POR MDH2 STYXL1 CYP3A43 PARN UBXN7 H1-8 XPR1 SLC5A6 PPP1R27 FRYL CSMD1 RHO SEMA3C ELN CYP3A4 SPR VMA22 CCDC174 COL28A1

Column: pgen.1000538.s007.xls-table_S4-Genes_at_0_9-1_1_Kbp
Genes (34): MACROD2 LONRF2 CYP26B1 EYS XYLT1 TMEM43 RRBP1 CDC42EP4 TRAM1L1 HIP1 CHCHD4 POM121 NCBP2 KCNK3 SDK2 TEPSIN AKAP10 GTF2IRD1 QSOX1 CFAP92 CDH18 LHX4 EFCC1 COL26A1 ERCC4 DRD1 ARPC1A XPC ARHGAP5 NIPAL1 PTEN TXK GLCCI1 SENP5

Column: pgen.1000538.s006.xls-table_S3-Unnamed_1
Caption: BACs sequenced by the NIH intramural sequencing center (NISC) comparative vertebrate sequencing project [9] (**Table S3**)  Estimates of dN/dS for each gene within the BAC sequences. The tables report the estimates of dN/dS for genes within the NISC BACs (left-most table) and for the fully sequenced gibbon BACs (center table). The small table on the right illustrates the averaged estimates of dN/dS for genes where human, gibbon and macaque sequences were available. (*) Hypothetical genes were removed to provide a more stringent analysis and genes found within BAC CH271-262e11 were omitted because they belong to a gene cluster family with high sequence identity. This sequence identity along with their position upstream and downstream of the BP leads to uncertainty in alignment data and gene coordinates.(0.04 MB XLS)  Click here for additional data file
Genes (70): CENPC KLK4 KLK6 CFTR CAV1 CAPZA2 TMEM50B TCP10L CTTNBP2 IFNGR2 HBZ HBE1 HLA-DQA1 HBG1 KLK11 CENPA KLK14 KLK13 KLK5 PAXBP1 HBA2 HBQ1 GRM8 HBB SEMG1 HBG2 KLK7 HBD TRIM5 FZD1 SH3GLB2 FMR1 KLK2 KLK15 TRIM34 KLK10 PTPA IFNAR2 CA1 HLA-DQB1 TRIM6 ATP5PO CLDN12 CENPB ARHGEF9 SYNJ1 WNT2 DOLK IL10RB TRIM22 ARF5 MET HBA1 STEAP2 FNTA NPRL3 KLK1 KLK8 TES KLK12 KLK3 PAX4 PLAC1 ST7 HOOK3 FSCN3 SEMG2 KLK9 CRAT ASZ1

Column: pgen.1000538.s006.xls-table_S3-Unnamed_7
Genes (35): ABCC1 RBSN TRH KTI12 SUPT7L LARGE1 CSNK1D TBL2 BTF3L4 ZNF512 MUC4 CCDC57 TXNDC9 TXNDC12 SMARCD2 SSC4D CSHL1 DTX2 ASNS GPN1 NR2C2 TNK2 RAB3B CD7 CCDC121 UPK3B EGR4 DNAI2 PSMC5 BCL7B SLC4A1AP EIF5B ZP3 CSH2 SLC5A4
